Paper: PMC4368655
Source: Rummagene, which extracts columns of genes from supplementary tables. Genes are given as human symbols even where the study used another organism, and not in the table's order.

Column: 10162_2015_Article_507.nxml--Subject; 10162_2015_Article_507.nxml--Unnamed_0
Caption: for MP and that the SDR was very similar in the two modes (Table **4**)  Across- and within-electrode standard deviations, and the ratios between them, for GDTsSubjectStd DevS22S27S28S30S39C1C2C3C4C5Average
Genes (7): C4A FAU C3 RPS28 C5 RPS27 C2
